Paper: PMC11058202
Source: Rummagene, which extracts columns of genes from supplementary tables. Genes are given as human symbols even where the study used another organism, and not in the table's order.

Column: 41419_2024_6685_MOESM2_ESM.xlsx-Supplementary_Table_1-Supplementary_Table_1_The_list_of_265-gene_set
Genes (265): AK4, IL22RA1, DENND3, TNFRSF19, PALMD, STEAP2, HDAC11, TMEM40, NCALD, UGT2B7, BIN2, GIPC2, SHANK2, EPCAM, AGT, CACHD1, DZIP1L, BDNF, SLC7A11, CPED1, TMCC2, PTGR1, PARM1, PKDCC, PAQR8, CTBP2, IFI16, MMP10, TF, TNFSF4, ALB, FAAH, MAL2, CPM, MGAT4A, ACMSD, TFAP2A, MDFIC, PLCH1, GHR, SOX5, ENPP2, UNC5B, APLP1, SLC43A3, DDIT4L, GFPT2, CMBL, CTTNBP2, BEND6, PARP8, BICC1, PTGER4, LIFR, PIK3AP1, HABP2, ORAI2, RNF130, PNPLA7, VCAM1, ANKRD44, MCC, PDK4, IL15RA, FZD6, EGLN3, DHCR24, FN1, MSANTD3, IFIH1, CYP2U1, AFP, TNFRSF1B, HOXA7, SHOX2, IDUA, PDGFC, RGS22, REEP1, LTBP2, COL4A2, C1orf115, PSD4, DNAH5, CDCA7L, CXCL6, SMAGP, PLS1, HIVEP3, PRKCH, CA2, GFRA1, ARHGAP32, DYSF, FZD8, NRCAM, IGF2, HS3ST1, HPX, PID1, G0S2, SERPINE2, ANGPTL2, CDHR2, EGR1, RAB17, ADAP1, TMEM74, VNN1, IGSF9, RBP1, LURAP1L, CCL20, PDE3A, SALL2, NR5A2, SEMA6A, ADAM11, SLC35F2, KANK1, CDK14, NCS1, FZD3, KDM5B, FOXQ1, EPHX1, GLIPR1, SLCO1A2, GCNT4, EREG, MMP13, ARHGDIB, LHPP, GXYLT2, NACC2, TUBA4A, TEC, GPAM, VLDLR, FABP5, AMIGO2, GRTP1, SDC2, EFCC1, LGR5, FGB, CLU, THEM6, SLC9B1, ID2, BIRC3, ABCB1, RPS6KA2, ZBED3, RASGRF2, KLHDC7A, SLC7A2, IPCEF1, ASRGL1, TLR3, RFTN1, FGFR1, AMDHD1, RBP4, SEMA4G, ITGA2, SEMA3C, EHF, TNFRSF21, OAS3, FBLN2, MFSD6, HLX, ITIH2, ESAM, ACKR3, CHD5, BCHE, DOCK8, SPRY2, SLC2A3, PLAC8, BCAT1, PITX1, IRAK3, CD82, LDLRAD3, IFIT2, LXN, HOXB3, CPN1, IL20RA, LMCD1, RGS20, PLAU, SCRN1, ENPEP, ABCC2, PROC, TMTC2, SERPINI1, OSR1, APOB, ENTPD2, MTMR11, DNAH7, TLE4, BEND7, RASSF6, CAMK2B, ATP6V0E2, FSCN1, GC, SPON2, FOXC1, SCUBE3, NEIL3, STARD4, IFT57, CD109, FETUB, GPR137B, EIF4E3, MFSD2A, MYRF, IGFBP3, IRF6, RCAN2, WNT5A, ADAM19, TGFA, TBX15, MYO7B, IGFBP1, TBC1D19, AMOTL1, SLC16A4, HGFAC, TMEM176A, CD44, ANGPT2, CALHM2, LRP4, CAV1, ARG2, TGFBR3, CYP26B1, FAM131B, GSTM3, RHBDL2, ZCCHC24, TSPAN15, PCDHB15, IHH, GNG11, ARHGAP10, ARL10, TMEM176B, SERPINE1, PLXNA2, MLF1, SYDE2, PROX1, PLXND1, WLS
